Source: Rummagene, which extracts columns of genes from supplementary tables. Genes are given as human symbols even where the study used another organism, and not in the table's order.

Genes (5): C2, C3, C4A, C5, C6
Column: 41467_2024_Article_45049.nxml-Table_1-Unnamed_1

Paper: PMC10810882
